Source: Rummagene, which extracts columns of genes from supplementary tables. Genes are given as human symbols even where the study used another organism, and not in the table's order.

Genes (272): ITGA7, EREG, GBP5, ERICH6, FOXJ1, TMEM177, TANGO6, PSMB10, CES2, MLH1, VMP1, LARS2, HTR2B, ZNF319, PRL, FNDC8, YIPF7, GLRX, KCNC1, C8orf33, SOBP, GYPC, GSTT2B, IL2RA, POLR2F, TRAIP, DYNLT1, CTDSP2, FLNB, JMJD7-PLA2G4B, DHDH, BOLA2B, NHP2, OVGP1, FAM81B, FOXS1, PLCL2, C1orf232, CYP2D6, BMP10, SDHAF2, IL23A, TACR2, RFC2, RTL9, SLC12A7, RAB20, NPC2, TMEM170B, IGSF23, SSTR2, MRPS18A, PRELP, TMEM243, ZNF524, TMEM185A, DUSP1, RHO, SPATA31D4, SPATA31D1, ADGRF5, THAP6, COX16, TRANK1, UBALD1, STYX, SIRT5, MRPS16, INTU, HOXB4, TM4SF20, ZFYVE26, F2RL2, DNAH7, BRF1, IFIT1B, ACOT6, ERBB3, PLA2G4B, MAN2B2, FAIM2, OR4X2, CREG2, HAS1, ADAMTS18, NPY1R, NOS2, GBP6, STMND1, PHF11, PPP1R3D, PYCARD, ISOC2, NRG1, IRS4, SLC17A6, OR4F15, DIPK1B, SCX, ZNF429, PGAM2, TMT1B, HPGDS, HCN2, CNIH2, KISS1R, PARVB, RANBP3, ITGB3, HDC, ZNF845, SPATA31D3, CD5, XKRX, FAM184B, TNS4, VN1R5, CEP76, CSRNP1, EEF1E1, SPN, SLITRK2, COLEC10, NDUFA11, WRNIP1, GPC2, PDE6H, MARCKSL1, CDK20, TMEM26, ZSCAN18, OR2Y1, COMMD10, CYP1B1, OR2K2, DYNC1LI1, YWHAG, COX10, CISD2, FOXC2, PTGR3, PCDHB14, CHRNB2, GALR2, FBL, NPTX1, DRG2, C19orf85, GSTT2, JPT2, CAVIN4, COL4A4, CPD, E2F6, SLC49A3, CXCL11, SLC1A6, WBP4, LMLN, GGCT, ARFGEF3, DIRAS2, AARS2, DCHS2, VWDE, ACTR6, KIAA1143, SLC16A8, ZFP90, KIAA0753, NOL3, EIF2AK2, CNN1, CNGB3, CEP120, INKA2, FKRP, GPC1, NXPE3, MAP2K1, RTL8C, TRIM22, TPP1, ETNK1, CEP295NL, PTGIR, NOAZFP, BLOC1S3, TNFRSF11A, NTN4, ANKRD1, SERPINA9, BNIP5, COA5, HMOX1, USP49, C1orf56, CMPK2, INSL3, BTBD8, ZSWIM1, RNASE3, LRCH1, TRNP1, LTB4R2, AP3M2, ZNF345, STEAP4, LGI3, SSTR3, VIPR1, GSDMD, RINL, GPR82, FOXK1, NOMO1, TUT7, MNDA, TMPRSS2, TMCO6, ABT1, CHMP7, FHIP2B, THEMIS2, NDUFAF2, BDKRB1, DSG3, PAK2, CRELD2, ASB13, METTL21C, MED29, TARBP1, SDHAF3, TAGAP, LMCD1, RNASE2, CARHSP1, SMPDL3B, SLC16A14, GPR135, TEX9, ARAP3, UBE2T, NAGLU, PERM1, MKRN3, SLC13A4, AP3B1, SMIM3, PPA1, ATP10B, SPTBN5, CCL7, GREM1, PTP4A1, RNF223, MMP9, BOLA2, GGA1, AR, P2RY6, VPS37C, UBE2D1, CHRM1, RAB5A, WFIKKN2, NOMO3, IL4R, MROH2A, EXOSC5, UTP20
Column: supplemental_excel_file_3_ddab304.xlsx-Sheet1-ENSG00000183283
Caption: of interest. We converted these murine genes to equivalent human genes, 285 in total (**Supplementary Material, Excel File 3**)  Click here for additional data file

Paper: PMC8976432
